Paper: PMC2442091
Gene lists read by software from the paper's tables and supplementary files (Rummagene). Names were converted to human gene symbols, whatever the organism studied; row order is not kept.

Column: 1471-2164-9-252-S4.csv--Gene_Name
Caption: probes per transcript, using the Affymetrix porcine arrays (see Supplemental Files 2, 3 and **4**)  Additional File 4Porcine_Candidate_SFPs. List of all candidate with q < 0.5  Click here for file
Genes (544): ST8SIA4 SCP2 RPA1 FUS ADGB CPD CCDC7 NNAT PITPNC1 SLC25A17 FAM114A2 WDR26 TSC1 RLIM CSTB MARK1 RPL12 DAB2 CDCA7 CRYZ PEG10 TAF1A ZNF711 TMEM183A GUCY1A2 PKN2 LTV1 OSBPL6 CMTM3 CUTA CCL28 PRPSAP2 TPST1 DCAF8 RORC PLA2G4A UNC50 LHB TMPO SNX24 ARFGAP3 TUBB GRN MIGA2 VAT1 AHNAK GAPDH BTF3 VEGFB MOSPD1 ZFP1 MRPS34 TM4SF1 CALU SELENON HIPK2 ADO RCN1 SORBS1 CBLB LAMB1 MRPL30 PSMC3 TBCE ADAMTS1 NUP133 DECR1 CRYAB TIMM17A HSP90AA1 SUN1 HBA1 DENND4A COL5A1 GPR137B BZW1 NCK1 EFEMP2 UBE2H DBNL ACAD8 SLC27A6 SMC1A COL18A1 ACBD3 ANXA2 ACIN1 EMD RCBTB1 PJA2 CPNE4 LSM5 NID2 SH3BGRL PLS1 RPL3 UBAC1 MRPS2 MAP1B SNAP23 MFN1 HSP90AB1 GGCT COBLL1 LAD1 AFDN OXR1 MRPL36 TRIM24 CSNK2A1 DOCK1 ECHS1 PSMC2 COL26A1 FKBP14 SELENOH RPS4X MRPL11 PCLAF LIMS1 ABCB8 DHRS7 NAP1L3 YAP1 FBXW11 ATP6V0A1 ADAM12 CAV2 PLEKHF1 FXYD4 SPTB PGK1 KDELR2 TYMS SLC16A1 KCND3 ATP9A MCM6 SLC35F5 AMOTL1 MCM7 ITGA2 SRRM2 SUMO3 TIA1 PECR OAS1 ALDH1A1 METAP1 SNX6 SCARB2 NUDT15 SFRP1 MRPL22 PTPRM KIF15 GLA DMD ZDHHC21 SRPX IGFBP3 FDFT1 PIK3C2A PAK4 AIFM1 RRM1 PCNT CDC27 DCPH1 RAD50 NMT1 EIF3I EFNA5 CAMLG CYCS UBE2C LRBA RPLP1 DEK PLCB4 COX7C EZR FKBP2 UTRN TH CLIC5 CLDN8 PDE10A PERP ZMIZ1 TMEM59 SYNRG APRT NRP2 ATP6V1G2 RPS6KC1 TBL1X GNG12 SNX1 TWF1 GOLM1 PTTG2 ZDHHC7 CDC42BPB PAK3 SORT1 FBXO5 BRWD1 BPHL BEX3 HS2ST1 ZNF322 HBE1 ZNF106 EGFR SINHCAF YWHAZ GPT2 PDLIM1 RBL2 DNAJB9 ANTXR1 LRP10 PLAA TACSTD2 FGL2 ARCN1 ACO2 KDM2A CPXM2 TNN IMP3 ARL5A ACVR2A HLA-A SLC25A11 DLG3 NAV1 ATRX BRD3 CCDC186 SHPK CXCL8 GAR1 SLC30A6 NEK2 GRB2 RSBN1L PRDX3 DDX6 SLC25A12 PRDX5 RRM2 LRP1B TOB2 GPD1L SYNJ1 KIF13A DDX17 MAZ EAPP RASSF2 OGT LRRFIP1 C11orf24 MFAP3 GEMIN7 DDX21 PODXL FIBCD1 ARMCX3 ESD ATP11B PLAGL1 SYN3 GATA3 MORC4 IGSF9 NUSAP1 PTGES MRPL16 VTN IMPA1 A2M CAB39 ATP6V0E1 ANKRD10 MVK NOC3L PML CCNB1IP1 ERG28 PCYOX1 TMEM50B GNAS EPCAM SRP9 RBM39 SLC39A6 PSMA5 TECR PAIP2 RNF38 MSMO1 SFXN1 TUFM BCAP29 PDCD6 THBS1 NUP58 CLOCK IPO5 PALM2AKAP2 UXS1 MAPK7 DSP CBX1 PRKAA1 MTMR6 TIGD2 UCHL1 PITRM1 TOP3A CPSF3 GOLGB1 PSMC1 RCOR3 DNAH14 DKK2 UBR7 SASH1 OXCT1 MYH10 NOP53 COL23A1 CALD1 FKBP15 SHCBP1L HSPA13 EPB41L1 RCL1 RPS8 SAP18 LRRC3B TXNDC5 PAK1IP1 ENPP1 PLEKHA5 GATD3 NELFCD EPS15 PCDH15 ATP6V1D HNRNPK ADISSP GPC4 CRKL TTC3 TRAPPC2 MMP14 FAP QNG1 RDX ODC1 IPO7 ARMCX4 BUB1B MAN2A2 NIFK FUT8 DMPK GNS MRPL2 DAD1 SIRAL2 EMC9 RNF7 FCF1 COPZ2 MPC1 SYTL4 DGKA SLC30A9 KAT8 LAMA2 KDM2B RPL4 RAB9A CCN2 RP9 DDX24 GFPT1 MMADHC ANKFY1 MRPL28 ZFPM2 MTMR1 SLC44A1 AGAP1 CLN3 GUCY1B1 PKP2 PDGFC DYNLT1 PTGIS SLCO1A2 VTI1B CAPN2 ADGRA3 NR1H2 ELMO2 KCNMA1 RGS5 DEGS1 IBTK CASP2 NFKBIA TLE1 PIGA HEBP1 SMYD2 ADGRL3 TRIP12 NEO1 CAST PLXDC2 HNRNPH2 MRPS6 GORASP1 PLOD1 CKAP4 GPHN RNF114 TKT SEC31A DPP10 SF3B2 TALDO1 BLMH ACSL4 LAMP2 EIF2AK2 SH3GL2 P4HA2 GINM1 RNGTT MAGI1 GALK1 SLCO1B1 ST13 MPDU1 ACSL3 PHF3 MRPL38 STX7 RAB35 BCAS2 MRPL39 LRP1 HADH HDGF COPS6 ETV6 SMPD1 CNN3 C1S ADAMTS12 HLA-B GBE1 TACC1 ACTL6A CCT6A NUFIP1 H3C1 WDR43 UPK3A ANKH RAP1A TGFBR2 SUCLA2 NDUFS1 CENPI POSTN ZNF277 MTUS1 ATP5MF HMGB1 COL6A1 VPS26C BBS2 TGFBI DMRT1 ELOVL6 NDUFV1 WBP2 GOLGA5 BCL2 TPT1 CHD4 PPIC NFRKB TRMT10A IGF2R XRN1 CDH5 ETFB UBE2V1 GFUS TFE3 SUMO4 MPZL1 GPAM MRPS26 PAPSS1 DCBLD2 RCN3 SEPTIN7 SLC25A24 NIPSNAP2 ZNF140 STK4 HINT1 FOXJ3 COPA VDAC3 CCR6 IL3RA VPS26A TMEM47 LOXL2 SLC7A5 PTN LSAMP PAWR SF3B5 DNPEP COX4I1 SRSF10 GRID2 RTN3 COX7B ACOX3 TSPAN6 PPFIBP1

Column: 1471-2164-9-252-S4.csv--Homologene_ID
Caption: probes per transcript, using the Affymetrix porcine arrays (see Supplemental Files 2, 3 and **4**)  Additional File 4Porcine_Candidate_SFPs. List of all candidate with q < 0.5  Click here for file
Genes (324): TMEM183A PRDX5 FKBP14 FKBP9 PLOD1 SCP2 ANKH GFUS BUB1B LCP1 SLC39A6 MRPL16 GALK1 GOLGA5 CRYAA LAMB1 NCK1 YWHAZ ZNF277 SIRAL2 THBS1 PTN MRPS26 SPTB ARCN1 PAK3 ACTL6A IGFBP3 EIF3I COL18A1 PSMA5 MCM6 MRPL38 GOLGB1 EZR CXCL8 TBCE MRPL36 COX4I1 LAPTM5 TUBB3 NUDT15 MRPS2 DCPH1 DMPK ARMCX4 NDUFV1 PRKAA1 CLDN8 ATP6V1D CYCS APRT HSP90AB1 GAR1 IMP3 DEGS1 ATP6V0A1 P4HA2 C11orf24 OAS3 DNAJB9 ACO2 GNG12 MMP16 AMBP NID2 TAF1A CYP3A43 HLA-F PPFIBP1 EIF2AK2 TM4SF1 MIMS2 RRM2 VTN CTNNB1 TGFBI MRPS34 COX7C VAT1 GPAM ZMYM4 TALDO1 BCAS2 CPSF3 UBE2T BBS2 MMADHC VPS26A HBG2 LHB KAT8 SRP9 IBTK SAP18 HADH CCN2 FUS SPNS1 EPCAM RAB9A PDCD6 UBE2C ZNF154 KIF15 NELFCD SLC25A11 AIFM1 FXYD4 ECHS1 LRP10 SRRM2 PSPH HEBP1 ACVR2A BLMH NDUFS1 VEGFB SLC30A6 PTTG1 PHF20 NR1H2 COL2A1 HBZ GATD3 SNF8 PCNT NUFIP1 MCAT CCT6B MRPL22 LAD1 PAIP2 ARL5A COPZ2 SRPX LRRFIP1 CRKL COL6A1 TECR MRPL39 TACSTD2 TMBIM1 DDX24 ELMO1 TUBB ZNF322 GUCY1B1 MAPK7 TIGD2 CAPN2 SUMO2 TUFM SCYL2 MRPL30 UCHL1 GINM1 DECR1 RAD50 ACAD8 CAMLG COPS6 SCARB2 EMD RRM1 PERP SORT1 SF3B2 GNG8 NUP133 PTGES H2AC14 RCN3 DLST DHRS7 FDFT1 FBXO5 ADAMTS1 CLPTM1L TBL1X MRPS6 RLIM PAK1IP1 NEK2 ESD MCM7 TRIP12 ZDHHC7 DAB2 SNX2 BEX3 TPST1 TPT1 PHF3 DNPEP ATP6V0E1 NFKBIA EPS15 FKBP15 ISOC1 SEC31A COL5A1 GEMIN7 TFE3 PDLIM1 SUCLA2 CALCOCO2 ACOX3 SUN1 UTP3 GLA DYNLT1 SLC27A6 FAP ETFB RAB35 ARMC10 LSAMP TMEM59 RP9 SCAND1 NIFK TNN ADGRA3 ELOVL6 TOP3A RNF7 EAPP HNRNPK CHD5 UPK3A PPIC PGK2 ALDH1A1 MYH10 EMC9 SYNRG STBD1 LAMP2 ARFGAP3 SELENON MRPL2 MRPL28 PRDX3 CTAG1A ZC3H13 CASP14 SNX6 MAZ SLC35F5 SLC25A37 EFEMP2 GNS UNC50 DBNL COPA PSMC1 SMYD2 QNG1 MPC1 LOXL2 HSP90AA1 HDGF SRSF10 CDC42BPB MRPL11 MVK A2M DERA PSMC2 NOP53 MSMO1 RPA1 ATRX ERG28 PLAA TIMM17A CLN3 PSMC3 RANBP17 CRYZ GM2A PITRM1 LSM5 ALDH7A1 CTDSPL SH3BGRL FUT8 IL3RA LPGAT1 MPZL1 PRPSAP2 LTV1 CSTB ANXA2 CMTM3 FMOD C1S COX7B NNAT ODC1 SLC25A17 NUSAP1 UBR7 ENPP1 SF3B5 EGFR TKTL1 TSPAN6 MPDU1 APOBEC3G PLAGL1 HLA-E CDH5 SUMO3 DAD1 VDAC3 UBAC1 TTC3 GOLM1 GNPNAT1 GGCT PAPSS2 KDELR2

Column: 1471-2164-9-252-S4.csv--EnsEMBL_ID
Caption: probes per transcript, using the Affymetrix porcine arrays (see Supplemental Files 2, 3 and **4**)  Additional File 4Porcine_Candidate_SFPs. List of all candidate with q < 0.5  Click here for file
Genes (656): RRM2 PERP NAP1L3 RAB35 BBS2 ISOC1 PUS7L CPD APOBEC4 SHPK RPLP1 PDGFC ERICH3 MFAP3 RAD51AP1 YRDC BTF3 CREG1 CSTB MRPL36 SNX1 ETFB COX4I1 PRKAA1 IGSF9 METAP1 ST13 BROX ETV6 IMP3 BTF3L4 IBTK ATP9A RPA1 ARMCX3 VDAC3 SNX24 ALDH1A1 NIPSNAP2 IPO8 SRRM2 CUTA POSTN DDX21 PTPRM GRN TGFBI DENND4A NDUFV1 SLC30A6 DEK TMSB15B HBZ CAMSAP2 CC2D2B DKK2 ADAMTS1 SUCLA2 PBK NMT1 RNF7 SYNJ1 ADGB DLST ARSG PIGA P4HA2 ADGRL3 SNX6 IGFBP3 CALD1 ACSL3 SERBP1 SLC39A6 ZNF547 FAM114A2 STK4 CMTM3 UBE2C FAM78B RP9 HMGB1 ZFP1 NR1H2 UXS1 ZNF716 TSPAN6 MRPL39 CRYAB TAF1D GINM1 TRIP12 FAM111B BEX3 NIFK SYN3 CCSER1 COPA DAD1 HEBP1 RSRC1 HIPK2 TSC22D2 MSMO1 GUCY1B1 EIF2AK2 CKAP4 PTN PALM2AKAP2 ZDHHC7 CAV2 DNAH14 UBAC1 PAK4 MAP3K15 SORT1 PAPSS1 HDGF DEGS1 C11orf24 FCF1 SMIM10L2A CLPTM1L BCAS2 AHRR TMCC2 TMEM47 AHNAK VTI1B TACC1 ITGA2 ELOVL6 CLDN8 TRAPPC11 DGKA PECR HSPA13 MPDU1 SUMO3 NNAT SMPD1 CCL28 TNN PLS1 SNAP23 NEK5 OXCT1 PLA2G4A TPST1 VPS26B GPR137B GLA QNG1 GPT2 CLIC5 ACIN1 MCAT PRPSAP2 VPS26C ZC3H11A COL18A1 CAMLG SLC7A5 TIMM17A DDX24 SLC25A11 PLAA IPO5 NAV1 WDR43 ZNF277 BORA HNRNPH2 PCYOX1 SLC25A17 GRB2 SMIM19 MFN1 SLC25A38 GRID2 RAB3GAP1 HADH ANKH PLEKHA5 ATP6V1D ADISSP TUBB6 UBR7 BLMH LTV1 ANKFY1 DBNL RGS5 PSMC3 COX7B MAGOHB FDFT1 CCNB1IP1 PRELID3B UNC50 ARHGAP11A COPS9 PPFIBP1 CAPN2 SLC16A1 RETREG1 A2M CCDC93 GNL3 PLAGL1 MOSPD1 RNF38 PKN2 PSPH SLC9C1 DCAF8 TOP3A MTMR1 LAMB1 EAPP PIK3C2A ZFPM2 PITRM1 BCL2 CXCL8 BUB1B NUP58 COL26A1 CPXM2 ARMCX4 KANSL3 CDCA7 PSMC1 GGCT TSC1 DCAF16 MVK ANKRD10 PPIC EGFR APRT KCNMA1 MRPL28 SEPTIN7 PLOD1 FAM91A1 ARMC10 NABP2 NOPCHAP1 LRBA AMOTL1 CLVS1 NGRN SLC35F5 MARK1 ENPP1 GSAP SAP30L MMP14 MARCHF6 MRPS2 LRP1B ZNHIT6 TPT1 PTGIS VPS26A YWHAZ TALDO1 PHF3 MCM7 ACAD8 NELFCD CBX1 MTMR6 HBG2 GATA3 COBLL1 COL5A1 MAN2A2 EFR3A SAP18 ANXA2 TMEM132D SIRAL2 APOBEC3H CCDC186 FBXW11 PSMC2 KIF15 RNF114 CYB5R2 DPP10 LOXL2 RPL4 RAP1A RGS22 SFXN1 GNAS PAK3 LYSMD3 PITPNC1 MRPS26 MAGI2 PCNT GOLM1 DERA AXDND1 FRRS1 PODXL ACO2 ZNF711 SELENON PLXDC2 SELENOT SCYL2 TIA1 PDLIM1 MRPS34 RBM39 DACT3 SRPX TUFM HSP90AA1 NUFIP1 SLC25A24 GAR1 GALK1 BCAP29 SMYD2 RORC COX7C TMEM183A SLC25A12 TAF1A PRDX5 CRYZ DMRT1 GOLGB1 VTN TRIM24 COL6A1 CCR6 TWF1 UCHL1 BLOC1S5 MCM6 CPSF3 HINT1 PLEKHF1 PAWR SPNS1 AFDN SCARA5 PTTG1 CCT6A INTS9 RCOR3 ATP11B NEB GBE1 CDH5 DNPEP TECR NDUFS1 GUCY1A2 RCN1 SH3GL2 PAIP2 ADO TFE3 VEGFB COPZ2 SEC31A TM4SF1 TH ELMO2 RBL2 IGF2R DDX39B RDX LRRC40 BRINP3 PBRM1 RRM1 PEDS1-UBE2V1 UNC45A CRKL SF3B2 RNGTT HS2ST1 GPAM DDX17 RAD50 EIF3I TACSTD2 ACVR2A THBS1 TMEM59 ACTL6A LAD1 FGL2 DHRS7 CDC42BPB LPGAT1 SLC44A1 CD276 BRWD1 BRD3 FAP GEMIN7 CHD4 NHLRC2 NOC3L CAB39 MTUS1 TMEM98 TMEM50B EZR EPCAM MXRA5 GPC4 BPHL LHB MRPL2 TTC3 UBE2H C1orf174 KAT8 CWC15 MPC1 LRP10 TGFBR2 FKBP2 UBE2T CPNE4 TMBIM1 EFNA5 FXYD4 DMPK MRPL22 NUDT15 PGK1 GFPT1 GPHN YAP1 LAMP2 SLCO1B1 EMC9 CASP2 EPB41L1 SLCO1A2 NID2 ADAM12 SLC5A3 SHCBP1L GORASP1 COPS6 MON2 CBLB MRPL11 SH3BGRL ABHD17C UTP3 ATP6V0E1 PPP1R35 SF3B5 PLEKHA8 ABCB8 SCARB2 PTGES ERG28 LAPTM5 LIMS1 SRP9 NCK1 MIGA2 ESD FKBP15 RLIM RSBN1L ATP6V0A1 TRMT10A GFUS PAK1IP1 RPS8 MAZ CENPI WBP2 MAGT1 DAB2 RAB9A ZNF140 RPL12 NOP53 NDC1 CDC27 FBXO5 ZNF804A SFRP1 OBSL1 DECR1 MPZL1 FGGY ACOX3 TMPO TBL1X DLG3 CNN3 SNF8 INTS7 DOCK1 GPD1L C1S SASH1 AVL9 ZNF322 NMD3 FUT8 PLCB4 XRN1 NFRKB ZMIZ1 NFKBIA MRPL30 ZFR WDR26 CALCOCO2 IMPA1 RBFOX1 MORC4 MMADHC CALU CLOCK AIFM1 IL3RA ANTXR1 GNS ARCN1 DDX6 NSMCE1 TOB2 MIMS2 RPS6KC1 ODC1 CGNL1 TMEM263 AGK SLC30A9 SORBS1 TIGD2 FOXJ3 FIBCD1 OXR1 LRRFIP1 OAS1 PML CYCS AGAP1 LSAMP NUP133 ARL5A HNRNPK LRP1 PTGES3L-AARSD1 SUN1 CSNK2A1 KIF13A NBAS FUS GAPDH ADAMTS12 MRPL16 DCBLD2 OLA1 TYMS MAGI1 ADGRA3 COL23A1 ACBD3 ZDHHC21 UPRT STBD1 ESYT2 DYNLT1 CCN2 PJA2 CLN3 KDM2B TAFA2 OGT NLE1 RCBTB1 NEK2 KCND3 PCLAF PCDH15 RPS4X SRSF10 KDM2A BZW1 VAT1 MAP1B EMD PKP2 MYH10 LRRC3B ECHS1 SLC27A6 SPTB SYTL4 KDELR2 EPS15 TKT NUSAP1 DMD UTRN WASHC4 DSP PSMA5 MAPK7 ZC3H13 FBF1 LAMA2 ST8SIA4 ZNF106 FKBP14 SINHCAF HSP90AB1 SLC25A37 RCL1 RPL3 DNAJB9 ATRX GATD3 RTN3 RASSF2 ACSL4 GNG12 SMDT1 LSM5 PRDX3 OSBPL6 NEO1 POC1A CAST DCPH1 UPK3A SMC1A SCP2 PTGES3 STX7 NRP2 EFEMP2 GOLGA5 TCAIM TLE1

Column: 1471-2164-9-252.nxml--Gene_Name
Caption: from NCBI's trace archive, and represent 44 predicted SFPs and 222 non-SFPs. Of these, **3**  Summary of sequencing confirmation, random probesCCNB1IP1PCYOX1GPD1LPOSTNQ86V57NP_116255PLAAHDGFGET1_HUMANQ14156EIF3S2WDR42ATRIP12VDAC3Q96E16RASSF2TIGD2ARMCX3C5orf3HNRPKODC1PHF3NP_079516GNSDEOC_HUMANSYTL4GBASKIAA0674CDW92OAS1TACC1CALD1YWHAZLAMA2LRP10ADAMTS1GOLPH2PSMC1
Genes (31): VDAC3 TACC1 POSTN CCNB1IP1 GPD1L OAS1 FKBP15 NIPSNAP2 RASSF2 GNS SLC44A1 ODC1 TRIP12 EIF3I GOLM1 LRP10 HDGF PLAA PCYOX1 ARMCX3 DCAF8 PSMC1 ADAMTS1 PHF3 LAMA2 HNRNPK TIGD2 YWHAZ CALD1 FAM114A2 SYTL4
